Paper: PMC10989346
Source: Rummagene, which extracts columns of genes from supplementary tables. Genes are given as human symbols even where the study used another organism, and not in the table's order.

Column: WJGS-16-871.nxml-Table_3-Unnamed_0
Genes (9): CCL20, CCL23, CCL19, CXCL12, MIF, CCL21, CCL27, TCN1, CCL25
